Paper: PMC3691746
Source: Rummagene, which extracts columns of genes from supplementary tables. Genes are given as human symbols even where the study used another organism, and not in the table's order.

Column: 1746-6148-9-118.nxml--Unnamed_0
Caption: Foster City, CA, USA was used to design primers fixing the amplicon length to 6**5**  Primer pairs sequences for quantitative real-time PCR1-4ACACACPT1BCRATFABP4LPLPPARAPPARGSCDSREBF1PPIB3R: cca att cgc agg tca aag tacRPLP04
Genes (10): CRAT, LPL, SCD, PPARA, SREBF1, CPT1B, ACACA, PPARG, SAT1, FABP4

Column: 1746-6148-9-118.nxml--Gene_symbol
Genes (9): PPARG, SCD, LPL, SREBF1, FABP4, ACACA, CRAT, CPT1B, PPARA
